Gene lists read by software from the paper's tables and supplementary files (Rummagene). Names were converted to human gene symbols, whatever the organism studied; row order is not kept.

Genes (10): CCL8, PTGES, ADGRA3, OXTR, CREB3L1, ADGRA2, PRKG1, PDE4B, GAPDH, GUCY1A1
Column: pone.0239937.s010.docx-1-Name
Caption: the term not in labor (TNL) (>37 weeks, demographic data in S1 Table in **S1 File**)  (DOCX)  Click here for additional data file

Paper: PMC7707466
